Gene lists read by software from the paper's tables and supplementary files (Rummagene). Names were converted to human gene symbols, whatever the organism studied; row order is not kept.

Genes (12): PDIA3, IL1R1, CASP8, CD4, IL17RA, MYD88, CD8A, PRF1, CASP1, BAX, EIF2AK3, CXCR3
Column: Table_1.docx-0-Gene
Caption: ICD-related genes were included in the optimal prediction model ( Figures 4B, C ). **Supplementary Table 1**  Genes and corresponding coefficients in the ICD-related risk signature  Click here for additional data file

Paper: PMC9618960
